Paper: PMC5964124
Gene lists read by software from the paper's tables and supplementary files (Rummagene). Names were converted to human gene symbols, whatever the organism studied; row order is not kept.

Column: 41467_2018_4451_MOESM7_ESM.xlsx-101_SNPs_BAE-Unnamed_13
Caption: (101 SNPs), the median read depth per allele was 20,961, ranging from 0 to 622,**4**  Supplementary Data 4
Genes (8): NOL10, RGS17, RAB17, NCOA4, TLCD3A, ASCL2, CTBP2, C14orf39

Column: 41467_2018_4451_MOESM4_ESM.xlsx-374_SNPs_list-Unnamed_6
Caption: We previously performed eQTL analysis at **1**  Supplementary Data 1
Genes (15): C14orf39, COL2A1, CHMP2B, CTBP2, IRX4, RGS17, HNF1B, LDAH, NOL10, FOXP4, TBX1, ASCL2, SLC7A3, NUDT11, SV2A
